Paper: PMC8380251
Gene lists read by software from the paper's tables and supplementary files (Rummagene). Names were converted to human gene symbols, whatever the organism studied; row order is not kept.

Column: 41419_2021_4089_MOESM4_ESM.docx-0-Gene
Caption: Supplementary Table S3
Genes (8): MMP2, USP14, EPO, TGFB3, VEGFA, TWIST1, GAPDH, MET
